Source: Rummagene, which extracts columns of genes from supplementary tables. Genes are given as human symbols even where the study used another organism, and not in the table's order.

Genes (185): ECHDC1, GPR180, SELENOM, SDR16C5, ZNF469, PDP2, ADAMTS18, KLB, MDFIC, AEBP1, TRARG1, IGF1, LGALS1, TMEM263, SPINK9, FRMD6, COL3A1, ZFHX4, SLC36A2, PPARG, PCOLCE2, ABHD15, TWIST1, DKK2, RBP7, PCYOX1, RNF166, MMP28, MMP27, SFRP5, CCDC80, FABP4, CAVIN3, PC, PTPRU, GYG2, EBF1, P4HA2, SETD7, PENK, PTGIS, COL6A3, ECM2, AIFM2, RCN3, NRBF2, LHX8, GFPT2, FBLN2, DGAT2, ANGPTL2, LMF2, ADISSP, ACSS2, ELMOD3, KDELR3, ASPN, PNPLA2, STAR, EEPD1, CD209, MAP3K6, ACACA, LEP, ADAMTS2, F2RL2, CLMP, SIK2, PDGFRL, THRSP, AKT2, HACD2, ADAMTSL3, DCN, PGD, GABRE, RDH5, ADAM7, SFRP4, LOX, COL6A6, ADIG, SRPX, COL6A2, CLEC3B, MC5R, LOXL2, FASN, ADIPOQ, OMD, GLT8D2, ITIH5, SLC25A17, ITGBL1, ADAMTS12, TWIST2, CIDEC, MPC1, KCNK13, COL5A3, KCNS1, LPL, ADIPOR2, RETSAT, FAM180B, CIDEA, SSC5D, CPZ, CCNP, ACVR1C, FKBP10, LGALS12, TMEM135, CROCC2, COL15A1, ADAM33, ANKRD53, ISLR, FNDC1, LRRN4CL, EBF3, COL14A1, AGPAT1, EBF2, SERPINH1, LUM, CERCAM, SEPTIN14, C1QTNF6, HS3ST6, CEBPA, COL11A1, POSTN, COL5A1, GPX7, SHOX2, COPZ2, LIPE, CRABP2, C1QTNF1, ALDH1L2, PLIN4, VIPR2, PRRX2, TALDO1, FKBP14, GARIN1A, BMP1, CD164L2, PLIN1, PEX3, ELOVL5, CHRDL1, DLX4, COL1A1, HSD17B12, P3H4, FOXO1, TNFAIP6, DCST1, ELOVL6, CPXM1, COL5A2, CA5B, DBI, OGN, FAP, ASPH, DPT, FABP5, SGK2, COL1A2, FZD4, CYP4F22, ACKR4, ACER3, COL16A1, ADAM15, P3H3, LPIN1, THBS2, ADM, ANGPTL1, PCOLCE, SPARC
Column: 41467_2021_22448_MOESM5_ESM.xlsx-fat-geneName
Caption: 11 pig tissues from the four pig breeds (Supplementary Table 6 and Supplementary Fig. **3**)  Supplementary Data 3

Genes (93): POPDC1, LIX1, RYR2, STK38L, POPDC2, INHA, TNNC1, ACTC1, RNF207, ACOT9, CTNNA3, MYBPC3, SCN5A, HAND2, MYLK3, LIPM, POLDIP2, CAMK2D, PTDSS1, PDLIM5, KCNJ2, MITF, MLIP, MT-CO1, VLDLR, COX6B2, MYL3, HSPB7, TBX20, KCNJ5, STARD7, ADCY6, RAD9B, LNP1, SBK2, MYH7, CDH13, MYL2, NPPA, FHL2, MIGA2, CRYAB, LRRFIP2, TRIM55, PDE3A, MYOCD, RD3L, TNNI3, MYOZ2, FHOD3, IRX4, TECRL, CRYBG3, TSPAN12, LRRC10, CHRM2, HADHA, NCEH1, ABCD1, RBM20, PRM3, SLC8A1, AKAP19, PPP1R3C, PPP1R13L, SLC41A1, GCK, EHD4, ATP2A2, CNBD2, ILK, MYL4, ANKRD1, SLMAP, TNNT2, RRAD, CORIN, SERPINB2, LHX9, MAVS, NEBL, HSPB3, PLN, KCNA5, TESC, HADHB, NPPB, NKX2-5, IMMT, ALPK2, CASQ2, SYCP2, PKP2
Column: 41467_2021_22448_MOESM5_ESM.xlsx-heart-geneName
Caption: 11 pig tissues from the four pig breeds (Supplementary Table 6 and Supplementary Fig. **3**)  Supplementary Data 3

Genes (206): SORD, TMEM97, ITIH3, TDO2, ITIH4, HPX, ST6GAL1, SLC38A4, CD14, OTC, AMBP, RGN, GSTZ1, KNG1, ANGPTL3, GAS2, ADTRP, ONECUT1, GLS2, STEAP4, APOA5, SLC41A2, CPN2, CPN1, MOCOS, QSOX1, CP, FGB, AKR1D1, ABCA8, LECT2, COLEC10, CYP1A1, APOA2, ACSM4, SERPINA5, UROC1, OIT3, NNMT, NMRK1, ABCC6, GCAT, PROC, F9, HGFAC, ETNPPL, IGFBP1, GAMT, SLC25A47, SERPINA7, TAT, A1CF, TMT1B, MST1, SLC38A3, SPRYD4, SLC27A5, ANKRD33, APOC2, KLKB1, SERPINA6, GCKR, MBL2, MAT1A, HAAO, TFR2, BCO1, CLDN14, ASGR1, SMLR1, VTN, APOC4, PCSK9, GSTT4, HMGCS2, DNASE2B, RCL1, GCGR, FETUB, HAPLN3, AMDHD1, AHSG, APOM, SLC6A12, HSD17B10, C1R, LTC4S, SERPINA1, F2, TMEM86B, FGG, COLEC11, LIPN, XKR9, CA5A, HAL, HAMP, F12, GDF2, SLC7A2, SERPINF2, A1BG, GNMT, ITIH1, HSD11B1, AADAC, LCAT, BHMT, PAH, MBNL3, CYP1A2, GLI1, ETNK2, TF, GC, SERPINC1, AFP, ALB, C2, SERPINA11, XDH, HPD, SERPING1, BMP10, CYP2E1, PLA2G12B, CIDEB, SLC22A7, TMEM205, EVA1A, ITIH2, APOE, NADK2, SULT1C3, ACOT12, HSD17B6, SLC2A2, LEPR, MASP2, FMO5, LRG1, IL1R1, GRHPR, GPR156, GABRQ, NR0B2, RBP4, SLC10A1, FGL1, CYP27A1, CCL16, ABCB11, TMPRSS6, C6, MVK, PON1, HSD17B13, ATF5, NOTUM, NR1I3, GSTO1, C8B, ANGPTL6, INHBE, PLG, CPB2, BDH1, AGMO, COMT, CRP, SERPINA4, GYS2, C8A, SLC17A2, F13B, HRG, FAM20A, LIPK, SULT2A1, AQP9, MT1A, SELENOP, CLEC4G, CDO1, ADH4, F5, GJB1, F10, APOC3, AFM, ANG, F7, SEBOX, TGM7, SERPIND1, TGDS, C1RL, LIPC, SPP2, APOF, APOB, APOH, INHBC, ASGR2, C8G, PROS1
Column: 41467_2021_22448_MOESM5_ESM.xlsx-liver-geneName
Caption: 11 pig tissues from the four pig breeds (Supplementary Table 6 and Supplementary Fig. **3**)  Supplementary Data 3

Genes (123): CAPN3, MAMSTR, CACNA1S, CASQ1, KLHL40, NEB, MYH13, BOLL, PHKG1, TOB1, CKM, MYBPC1, SLC16A3, MYBPC2, DUSP29, PDLIM3, OXTR, MACROD1, MSS51, ATP2A1, ANKRD2, ASB12, PPP1R27, PFKM, MYOD1, LMOD3, MSTN, PAX7, PPP1R3A, PKM, AGL, CAVIN4, RPL3L, CAPZA2, VAPA, CLCN1, ACTN3, GAPDH, MYMK, MYH4, YBX3, TNNC2, TRIM7, MYOG, NTMT2, SCN4A, ACTA1, PHKA1, XIRP2, MYL10, MYADML2, MYOZ1, TMEM52, SYPL2, PITX3, MYOZ3, PGAM2, PYGM, MYOT, PDLIM7, EYA4, ART1, BIN1, CHRND, AMOT, TRIM72, PRR33, FEM1A, MYLK4, KLHL41, PGK1, TNNT3, MYLK2, ADSS1, TPM3, AK1, TNNI2, CACNG1, SLN, FBP2, CHRNE, MYL1, LDHA, MYH3, KCNA7, FHL3, ANKRD23, LSMEM1, ANKRD39, MYL11, PEBP4, MYBPH, TPI1, GPI, FGF6, TMOD4, PGM1, BEST3, ASB5, TNNT1, GADL1, TPM2, CDNF, TMEM38A, VGLL2, MYH8, MYF6, CHRNA1, NTF4, CCDC60, PRKAB2, MYF5, SNAI3, MAFA, NOTO, SMCO1, APOBEC2, ENO3, C4orf54, AMPD1, IP6K3, MAPK12, STAC3
Column: 41467_2021_22448_MOESM5_ESM.xlsx-muscle-geneName
Caption: 11 pig tissues from the four pig breeds (Supplementary Table 6 and Supplementary Fig. **3**)  Supplementary Data 3

Genes (106): IL6, NR5A1, CD33, FECH, LAIR1, TLR1, GP1BA, SERPINB6, TNF, SLFN14, NR1H3, TREML2, GFI1B, FRMPD1, THEMIS2, SPTA1, HEBP1, HBB, NPY2R, TNFRSF4, FCRL4, EFHD2, FCRL3, CD86, P2RY6, POU2AF1, FUT7, GM2A, FCRLA, PPBP, PLEK, COTL1, CXCR5, CSF1R, CD19, PAX5, GATA1, NFE2, MSMB, RASL11A, IL10RA, BLVRB, PLA2G2D, GPR65, ELL3, TLR8, FCRL1, FAM180A, GZMM, TREML1, KEL, PLCG2, GPR82, CD79B, P2RY13, MSC, RELT, FCER1G, TRIM10, TBX21, FFAR2, TNP2, CD22, ARL11, RHAG, PAEP, TNFRSF13C, CD226, SLC4A1, HEMGN, XCR1, PRAM1, HCK, EBI3, PRPS2, VCAM1, ALAS2, AIF1, TESK2, PSMF1, ERMAP, XPO7, TUBB1, EPB42, MILR1, TLX1, PTPN6, CNR2, DOK3, FGD2, HBM, MFSD2B, STAT4, ALKAL1, EPOR, CCR3, SBSPON, CABP5, CLEC17A, CLEC1B, MS4A1, FCER2, KLF1, CYTH4, ITGAM, DLL1
Column: 41467_2021_22448_MOESM5_ESM.xlsx-spleen-geneName
Caption: 11 pig tissues from the four pig breeds (Supplementary Table 6 and Supplementary Fig. **3**)  Supplementary Data 3

Genes (245): COXFA4L2, EOMES, GABRA6, PAX6, GPR85, ZNF532, WNT3, TRIM62, TMIE, SKOR2, ZNF546, IGFBPL1, POFUT3, ETV1, PLCXD3, GPR137C, NEUROG2, VAT1L, RGS8, TARBP2, UBE2E3, MMP24, ZRANB1, TSPAN4, FSTL5, PAX3, SLC13A4, KIF19, CEMIP, CSDC2, TLL1, ZSWIM9, MEGF11, AFAP1L2, GRID2IP, NKAIN1, KLK6, GPR151, TPRN, RPS6KA5, WNT9A, FANCF, C2orf42, REM2, PDZRN4, SEPTIN4, EPS8, KLHDC8A, FGF3, CCNG2, ZNF536, FAT2, FOXN2, DNAJC24, XKR7, PCP2, ERCC6, CNR1, GPR179, CCT3, ZIC2, SAMD14, CELSR3, KASH5, SPATA7, NANOS3, NHLH1, ZIC5, NXPH4, PPP1R17, ABTB1, ZNF385D, TGFBR3L, EPHA8, PLD5, EPGN, ESR2, ANKDD1A, PLCB4, SLC9A5, SLC4A5, CHRNB3, MTCL1, MAP6D1, EN2, ZNF576, GPC2, CCDC85C, KCND2, CCDC170, C2CD4D, MAB21L1, KDM4B, LRRN1, XKR6, ST18, BTBD17, CLVS1, SPHKAP, ZC3H6, SYT9, POLG, AKAIN1, CARF, SLC5A5, BARHL2, SLC35E4, C11orf65, CHRNA6, MORC1, TMEM266, GAPDHS, RELN, DIP2B, NPFF, TRPC3, GRM1, UCMA, FZD7, IL16, NXPH3, SCN9A, TLX3, ARHGAP26, CHGB, UNCX, KCNT1, TIGD7, FAM110B, GRIK2, OTOL1, PCBP3, NDP, RITA1, CYB5R4, GRID2, RNF103, PDE1C, ASTN2, CRABP1, COL27A1, CBX8, NTF3, IQCC, INPP5A, ARFGEF3, HENMT1, GRIN2C, SWSAP1, ST7, CABP7, BLTP3A, C17orf58, GLRA1, SLC1A6, ZBTB18, NEUROD4, UBAP1L, FKBP4, NDST3, PTCHD1, RNF146, SHISA6, ERC1, ZIC4, INSM1, ARHGEF33, BEST1, KCNH8, SCRT2, LURAP1, TGFA, SLC6A5, SELENOV, FNDC5, PHLDA2, TRIM67, CER1, GDF11, PPFIA4, FIBCD1, LINGO3, HECTD2, SHISA8, UNC13C, PRSS55, TMEM269, SKOR1, NEUROD1, TIAM1, ZIC1, RAB26, KCNK3, ABCC12, C20orf202, ZNF521, ZBTB8A, VSIG10L, SPATC1, CNMD, MREG, NHLH2, MTCL2, CBLN3, KLHL1, CERKL, IGSF9B, TCEAL9, MEX3A, BRD10, DDR1, KCNG4, SLC26A5, LHX5, PPP4R4, CBLN1, KCNK1, UBTF, ZNF385C, GREM2, STXBP5L, HPCAL1, SPPL2C, SKI, CRB1, CA8, SLC35G2, ALS2, PLEKHD1, DRC11, ZNF594, DPF3, ENPP2, DUSP5, MYT1, BTBD3, CADPS2, ITPR1, DRD5, ACBD7, BARHL1, GRM4, PRKX, CHD7, GABRD
Column: 41467_2021_22448_MOESM5_ESM.xlsx-cerebellum-geneName
Caption: 11 pig tissues from the four pig breeds (Supplementary Table 6 and Supplementary Fig. **3**)  Supplementary Data 3

Genes (403): KCNN1, LRRTM1, STK32C, FAT3, CAMK2N1, LYPD1, TCEAL7, C11orf87, LRFN2, HPCAL4, HRH3, GRIN3A, ISLR2, KCNC2, JAKMIP1, YJEFN3, TRIM36, PPP1R11, LSM11, IFITM5, TMEM132D, PRKCB, AGAP2, SORCS3, GRM7, KCNAB2, CDH9, UBE2QL1, FAM234B, KCNMA1, PNOC, NPAS1, SHC3, HCRTR1, ICAM5, DOC2A, TPPP, TRPM2, MGAT5B, SYNDIG1L, ST6GALNAC5, NDFIP2, TSPAN17, SYT5, PTPN5, RPE65, CTXN1, VXN, PADI1, TIAM2, DLX1, PNLDC1, NECAB1, FRMPD4, TAMALIN, KCNH7, KIF5A, AP3S1, FOXG1, BMERB1, BEGAIN, POMK, GSG1L, DDA1, DIRAS3, PCDH8, CABP1, PGM2L1, LIN7B, GABRA3, PDE1B, TMEM229A, CRACDL, KCNV1, LY6H, CBLN4, CBLN2, FBXO43, DDN, SGSM2, CARTPT, FJX1, SHISAL1, GPR45, RAP1GAP, HTR3A, ROBO3, MPPED1, SATB2, NXPH1, GABRA5, OLFM2, LINGO2, GPR26, ATRNL1, TENM2, CYRIA, ELFN2, C3orf80, CHD5, SLIT1, ABCC8, ELFN1, KRT27, DLK2, SYT16, MEF2C, CNTNAP5, SALL3, ACTRT3, FAM131A, NCS1, CYTL1, KCNQ3, ZDHHC22, NPRL2, MCHR1, DOK5, SCN3A, KCNK4, C2orf80, AP1S1, TMEM179, SSTR2, TACR3, CRHBP, C1QL2, PCSK1, RND1, GALNT14, PLPPR4, PLD3, KCNS2, RTN4RL2, NRSN2, LYNX1, NWD2, SLC7A3, SHISA9, DLGAP2, RIN1, SYT6, PNMA2, ABCB9, ATXN7L3, HAPLN4, CDH12, SP9, HTR1A, SLC30A3, TAFA2, GRIK3, CSPG5, NGEF, SYNGR3, DCLK1, HDAC11, SLC9C2, DACT3, RGS4, GLT1D1, RAPGEFL1, RASL10B, BSN, NXPH2, PRICKLE1, MC4R, DLGAP4, KALRN, SERPINI1, LMO3, KCNF1, CALY, ZC3H12B, MT3, CSRNP3, LINGO1, SYT13, ADGRB1, GABRA2, LRRC4C, MAPRE2, GPR75, GRM5, RASAL1, KRT40, SPRN, CPNE6, TAC1, CAMK2G, KLHL25, FAM163B, LAMP5, PTH2R, POU3F1, EPHA5, CDK5R2, RIMBP2, FRMPD3, SGCZ, PIANP, UNC5A, TTL, DYNC2I1, KCNA4, AMZ1, LRRC8B, PRSS56, DRD1, PTH, NPBWR1, NECAB3, SLC60A1, KCNQ5, RAB6B, SLC6A7, SSTR1, CHRNA2, NR2E1, EPHA4, SYNGAP1, GRIA3, ANKRD34C, GABBR2, IL34, PEX5L, HES5, CPNE5, HPCA, PRKCA, OPRM1, DPP10, RASGRF2, KCNH5, TMEM74, PIP5KL1, SLC1A2, RBFOX1, NSMF, CDK5R1, DYDC1, SMAP2, SPATA2L, RNF39, C2CD4C, SLC24A2, RASGEF1A, CTNNBIP1, LRRC73, GDA, AK5, BFSP1, GRIN2B, ANKRD13B, DSCAM, CUX2, GLRA3, FBXL16, ADCY1, SPAG4, NPY5R, ARHGEF4, STUM, EPHA6, CNTNAP1, ADGRB2, R3HDM1, PNCK, UBE2V1, LRRTM2, SLC17A6, SCG2, NRSN1, NRGN, SERTM1, KLHL2, MAGEE2, LRTM2, STK31, KCNH4, ARHGDIG, HS6ST3, CACNG8, DLX6, RPRM, MSANTD1, PHF24, FBXL2, NETO1, OSBPL1A, STX1A, NCAN, TSHZ3, ZMAT4, RTP1, BAIAP2, KCNT2, PDZD4, GRIN2A, ZMAT3, CDC42SE2, ADCYAP1, CYP46A1, HSPH1, PEG10, CDH10, CRTAC1, DPF1, CCDC149, TANC2, DMRTA2, DGKB, ATP13A4, LHX2, ADAM23, GABRG3, PHACTR1, TMEM132B, AKAP5, PLCB1, P2RY12, VSTM2B, KHDRBS3, KIF17, FRS3, SLC2A13, VWC2L, TVP23A, KCTD16, GPR83, EXOC6, NPY, SSX2IP, ADGRA1, METRN, SSTR3, MAP2K1, KRT25, ARC, CACNA2D3, RGS6, TCERG1L, PDE2A, RAB11FIP4, ABCA12, CNIH3, CHRNA5, SNCB, CRH, ECEL1, EGR3, VSTM2A, ILDR2, PAK3, PIN1, GAS7, CORT, CX3CL1, TBR1, NOG, NTSR2, CD99L2, PTPRT, PRRG3, PCDHGC5, MAS1, GABRB1, ANKRD34A, SYN1, DIO2, TMEM215, RPRML, TMEM121B, PPP2R2B, CACNG3, ARHGAP32, HS3ST2, CAMK2A, CPLX3, NPAS4, SLCO1C1, NKAIN4, SHISA7, GABRA4, CYP19A1, CHRM4, HTR1E, DZIP1, NMBR, DBX2, KCNG1, DPY19L2, FEZF2, AJAP1, NPTX2, CHST1, SH2D5, C14orf132, CAMKV, SV2C, BEAN1, ENC1, PRR7
Column: 41467_2021_22448_MOESM5_ESM.xlsx-cerebrum-geneName
Caption: 11 pig tissues from the four pig breeds (Supplementary Table 6 and Supplementary Fig. **3**)  Supplementary Data 3

Genes (297): GPA33, INS, TH, ATP10B, ASIC5, OASL, MUC13, C6orf132, TMPRSS15, CARD14, MS4A10, ABCC3, EPB41L4B, RNF186, SLC35A3, SMIM31, PLCB3, KCNH6, SLC24A4, TNFRSF13B, SLC11A2, VDR, MYO1A, MEI1, STAP2, LRRC75A, TPBGL, TNFRSF17, LGALS4, MYO7B, GLP1R, BHLHA15, CCL11, SLC12A2, RBP2, CNGA3, SLC30A10, S100G, ARHGEF38, ERN2, BPIFB2, TACR2, PHOX2B, NTS, CRYBA2, FCN2, GLP2R, OVOL1, LCN15, SLC9C1, RNASEL, PITX1, TLX2, ATP2C2, SYT8, KCNE3, LIF, CREB3L4, GALNT12, SLC6A14, KRT20, TUBAL3, VIL1, HTATIP2, DQX1, FER1L6, SPDEF, CDX1, NOXA1, LYPD8, TMEM92, SPIDR, CLDN15, FAM177B, SACK1H, TNN, MGAM2, MYRFL, EDN2, RHPN1, NFKBIB, AQP8, RCAN3, PRPH, FAM3D, C11orf86, ITLN2, RETNLB, CXCL8, CFTR, MYO7A, TM4SF5, AQP10, KIAA0319L, GMDS, GPR20, KCNMB1, TNS4, MMP3, CAPN5, PNLIPRP2, CCL20, ASCL2, PLEKHA6, SLC26A3, SLC28A3, SLC44A4, TFF2, A4GNT, ELF3, ELMO3, TMEM238, AGR2, CAPN9, LYZ, SPINT1, PLA2G4F, TCN1, PRSS2, FAM3B, TRPV5, HTR4, TRIM40, ANXA10, BTNL2, PMEL, SCGN, POF1B, SLC5A7, TAC4, MISP, ACTG2, CRACR2A, PGA5, CPA1, SLC39A2, BSPRY, C4BPA, FOXP4, CLDN23, TMEM79, GFPT1, SH2D7, BNIP5, CEL, CPB1, ANO9, BCL2L15, CORO2A, MS4A12, TMEM236, MNX1, SPINK4, TRIM15, IL23R, KLF5, ZNF703, STYK1, MALRD1, TJP3, SLC5A1, KRT8, TM4SF20, ROS1, GUCA2B, ELAPOR1, OTOP3, LGALS2, MAB21L2, ST6GALNAC1, KCNQ1, SLC15A1, REG4, CTBS, GALE, ENTPD5, TMC4, BPI, ZFP64, PLA2G1B, TFF3, ARL14, CDHR5, TMC3, JCHAIN, FRK, KCNN4, TMEM253, MAMDC4, DSG2, BEST4, SLC13A2, SCART1, PTPRH, TSPAN15, NLRP6, HEPH, GHRL, PNLIPRP1, PARP15, PAX4, TMC5, CHP2, SI, IFNE, GCG, MGAT4B, GFUS, SLC35D4, KRTCAP3, OLFM4, ERICH4, SLC37A2, MYH11, MLN, CDH17, TMEM54, CBLC, MUC6, PDX1, EHF, GREM1, DBH, SLC39A4, ALDH18A1, ITGB4, SLC39A11, GAST, GKN1, NMU, MTMR11, ENPP7, CLPS, RAB25, B3GNT8, ONECUT2, PIGR, COXFA4L3, PKP3, SLC27A4, BAIAP2L1, ISX, RBBP8NL, VPS13A, CLCA1, IHH, ENGASE, PRKG2, TMEM139, DNAJB7, SIPA1L3, MXD1, BAG1, IL20RA, TIFAB, CA9, EXOC3L4, GCNT3, CYP2W1, ENTPD2, NKPD1, SERPINB6, EPS8L3, GOLM1, HYAL1, CRYBB2, SLC5A8, TMEM45B, SPINK1, DDX60, PHOX2A, DMBT1, CD101, PNLIP, GALNT3, CDX2, HKDC1, SCN11A, NEUROG3, CNNM4, ADAMDEC1, MMP9, HNF4G, CASP7, GSDMD, ANKRD22, FERMT1, SACK1E, APOBEC1, PHPT1, FABP2, GIP, SLC22A13, SLC28A2, SLC18A3, PTK6, FFAR3
Column: 41467_2021_22448_MOESM5_ESM.xlsx-duodenum-geneName
Caption: 11 pig tissues from the four pig breeds (Supplementary Table 6 and Supplementary Fig. **3**)  Supplementary Data 3

Genes (248): SLC47A2, ADGRF1, MCOLN3, CYBA, TMEM174, ELP3, NIT1, SLC5A2, ATP12A, ITGA6, HOGA1, ATP6V1G3, HOXB6, ZDHHC6, REN, BHMT2, ADRA2B, TINAG, SUSD5, DGKK, KCNJ15, CCDC198, TMIGD1, GUCA1A, GLB1L2, KLHL14, CRYL1, HOXB7, WDR72, RENBP, DAO, SLC30A2, PMM1, GDF7, ATP6V1B1, SLC34A1, HEXB, HDAC6, ZNF704, CLDN19, SIM2, HOXD11, XPC, NINL, HOXB8, NIT2, HOXD9, OSBPL10, OCA2, FGF17, PAPLN, BBOX1, HSD17B8, ATP6V1G1, IGFBP3, DDC, TXNDC17, ACMSD, SLC7A8, GPX3, NPHS1, TAAR1, PRRT1B, RHOBTB1, CDKL1, PAX2, DPEP1, FAM151A, FOXI1, SLC13A1, DUSP9, MED31, KATNAL2, CYP27B1, HOXD1, SCRN2, SFT2D2, SUGCT, CNDP1, KYAT3, EMX2, CUBN, AGTRAP, SLC4A11, CASR, GPRC6A, PARK7, AQP6, LSM3, SLC23A3, LYPD6B, CLRN1, TMEM252, SCUBE3, FREM1, SLC17A3, HSD11B2, NOX4, SLC16A4, PKHD1, ARSB, CLDN16, INSRR, APCDD1L, RAB11FIP5, MCCD1, SLC17A1, HMX2, TPMT, GPAT3, ALDH1B1, NHERF4, PLET1, TPCN2, SLCO4C1, SAT2, GDF15, CYP24A1, PAQR5, SLC22A8, ALPL, NPHS2, FOXC2, PCGF6, KCNU1, KIF12, WFDC2, BICC1, UPK3A, EPO, LRP2, ATP6V1C2, GALNT11, SLC26A4, OXGR1, ALDH1A2, TMEM61, TRPC5, PDZK1, SMCO3, HOXB9, KCNJ16, SLC3A1, XPNPEP2, TRIP6, SLC26A7, PTER, SLC16A2, SFXN2, AMN, SPTLC3, AIF1L, SLC12A3, HOXD10, PNP, CTSV, RNF14, SLC13A3, BAMBI, DCDC2, TRPM6, SGK1, SYNE4, SLC22A12, PRSS53, EPB41L4A, TEC, MIOX, SLC22A2, BSND, SLC12A1, RHCG, NDRG1, LRPAP1, KLHDC7A, LRRC19, TMEM72, PEPD, STRA6, ATP6V0D2, FOXD1, UMOD, PDILT, CGNL1, KCNJ1, SLC5A12, PTPRQ, MMP7, HSPE1, PALS1, ODAD3, CIAO2A, HOXC11, GLTPD2, SHISA3, RNF152, HAO2, TMEM207, KLK1, CLCN5, ANKS6, CDC16, TREH, RNF183, SPP1, GMPR2, RAB29, RCBTB1, EPN3, DAB2, ASPA, L3HYPDH, CRB2, C1orf174, RDH10, MYO5C, SLC10A2, TRPV4, SMCO2, ENPEP, LMX1B, SLC4A9, TFCP2L1, PDE6A, RANBP3L, ISCU, ALX1, FRMD1, CDH16, HOXA10, SLC7A13, AQP2, SLC5A11, CLDN8, CFAP300, SLC22A6, TRPM5, CA12, TP53I3, SLC31A2, ZFAND2B, NHS, MME, SLC38A11, LRIT3, PTH1R, SLC6A18, HOXA11
Column: 41467_2021_22448_MOESM5_ESM.xlsx-kidney-geneName
Caption: 11 pig tissues from the four pig breeds (Supplementary Table 6 and Supplementary Fig. **3**)  Supplementary Data 3

Genes (267): MEIOC, FHOD1, ADAMTS14, CLDN18, VEGFD, EGR1, EVPL, AGER, NKD1, MDK, ST3GAL4, HIGD1B, LRRC46, ZC2HC1C, LGALS13, KIF27, CASKIN2, SLC34A2, DCDC2B, NPNT, FRMD4B, HES7, RIN2, PMFBP1, CFAP65, EFNB2, ADGRL2, NME9, CLEC7A, PRX, VNN2, WDR86, CFAP77, EPHA2, ZNF185, ANKRD44, SPAG6, EFHC1, VSIG2, SLC6A2, BCL6B, CIMIP6, C1orf87, COL13A1, PRSS35, SDCBP, SFTPA1, SEMA3E, MORN3, MUC15, DNAI2, CLEC14A, SOSTDC1, SLC26A9, PCDH18, SCGB3A1, AK7, CFAP70, TMEM243, GABRP, NAPSA, UPP1, RIBC1, TGM2, LAMP3, TBX4, FBXO36, MCIDAS, KRT4, TOGARAM2, SFTPB, TBX2, TMEM232, DYNLT4, RASL12, TEKT1, CCDC190, WNT3A, ISM1, OSBPL3, CEP112, NPR3, CCNO, CHI3L1, BNIP2, DNAH11, FGR, TTLL10, ANKRD66, SPATA6, NKX2-1, FAM162B, ECT2L, ALDH3A1, MORN5, PTPRB, UBXN10, RSPO1, GPRC5A, FRMPD2, LRRC23, RIBC2, CCN2, HMCN1, AGRN, DENND3, HOATZ, ADGRE1, EFCAB12, CDHR4, KCNRG, ADAMTS1, STK33, VGLL3, DRC9, TULP3, PLA2G3, IQCH, CD9, TEKT2, ITPRID1, FLVCR2, AXDND1, DTHD1, C12orf56, SLC1A7, TEK, STC1, TEKT3, TMEM100, SPTLC2, CIMIP1, PODNL1, RASGRP3, DNAH1, BPIFB1, PSCA, DNAH9, CEMIP2, VGLL1, BPIFA1, SMURF2, NPC2, BBOF1, SFTPD, CFAP126, THSD1, THBD, NDNF, HTRA4, QRFPR, BMPER, RAMP2, TCF21, DUOXA2, CFAP141, DRC7, MATN1, CCNA1, DUOX2, PALM2AKAP2, DNAH5, SAXO4, BMPR2, EFCC1, LAMB3, CCDC17, CFAP210, ACVRL1, SNTN, TTC21A, TNC, NOS2, APOBEC4, CFAP157, SVOPL, SLPI, JHY, CAPN13, ARHGEF26, ZFP42, CSF3R, VSIG4, LRRK1, DRC5, MARCO, EPAS1, C22orf23, DPEP2, ATP11A, EMP2, PPIL6, FAM81B, VWA3A, CPM, CIMAP1B, SFTPC, TAGLN2, CASS4, WIF1, RERG, ARMC3, WDR38, LUZP1, TMEM212, SCGB1A1, LIMD1, N4BP1, FICD, SPATA18, MACF1, FOXF1, PRDM6, CD44, ADGRE3, P2RX3, ABHD16B, BMP3, DNAH7, WNT11, SCEL, TEKT5, VCL, CCN4, TRIB1, KIF25, WNT16, RTKN2, CFAP45, CFAP73, LCA5L, SMAD6, RASSF9, CFAP144, JUNB, RSPH14, C5AR1, CALCRL, CLIC3, RSPH1, FCAR, PHEX, MAK, TBX5, CFAP54, LIMCH1, TBX3, SPACA9, ABCG2, CD163, MAP3K19, ZSWIM2, PDE5A, KIAA2012, HYDIN, CIMIP2B, CNGA2, DYDC2, TEKT4, SCGB3A2, FOXJ1, ITGA3, CMTM8, HOXA2, AKAP4, HHIP, CIBAR2
Column: 41467_2021_22448_MOESM5_ESM.xlsx-lung-geneName
Caption: 11 pig tissues from the four pig breeds (Supplementary Table 6 and Supplementary Fig. **3**)  Supplementary Data 3

Genes (285): GLCCI1, ZBTB1, CDCA7, PTCRA, THEMIS, MSL2, HDAC7, PBRM1, NFATC3, TMC6, NONO, IKZF3, RHEX, NTSR1, LPAR3, CCL17, PRR11, ZPBP2, BRCA2, RASSF5, TOX, PAX1, TBC1D10C, PRKCQ, MNDA, PRF1, HIRA, TOX2, EDEM1, ELOVL3, BCL11B, GRAP2, ACAP1, SLC37A3, CEP250, CCDC63, TRAF1, CD1D, AKAP17A, ZBTB2, GSE1, DGKA, FOXN1, RCC2, RUNX2, CD8A, HDAC4, CBFB, TTC7A, CD3G, KRTDAP, STRA8, SOST, TNIP3, RAC2, CD3D, PRSS16, IL12RB1, SLC38A8, MDM4, TRIM29, BNC1, GGT5, CLDN6, IRAK1, PVRIG, CBX5, TCF7, HSPA2, BPIFB6, PRKDC, ZNF541, TUBGCP3, TAS2R42, NKX3-1, RBMX, CD2, ITPRIP, AIPL1, GFI1, SKP2, LRCH4, SH2D2A, PRKD2, MSH2, IL21R, GAB2, LAT, CFAP57, LPAR5, HMGN2, SRSF10, CCDC181, IL18R1, XRRA1, KLHDC4, PTPN7, TBXA2R, HMCES, CXCR4, TESPA1, ARL5A, RAG1, CHIC2, PKP1, BMF, BRIP1, CDCA7L, NIPBL, RASAL3, CARMIL2, DEPDC1B, ITGAE, RUNX1, CCDC14, REXO5, TP63, GPR174, SMG1, MAP3K7, TMC8, DEF6, SERPINB5, SNX29, DNTT, SMARCA4, DCLRE1C, IKZF2, ZAP70, IGF2BP3, CCL22, SEPTIN6, BTG4, PSORS1C2, TBATA, IL27RA, SLA, LY6D, C14orf93, ZNRF1, TG, RPA3, FANCI, CACTIN, TMEM131L, FBXL12, DONSON, ICOS, IL20RB, SAMD13, TMPRSS9, RNASEH2B, NLRC3, GSX2, ASXL1, CD6, DNAH17, CPAMD8, PHF19, CSTF2T, ERMARD, RINL, KRT2, NOX1, CHRAC1, CDH24, HPSE, CBL, CD8B, KLHL6, MND1, TCF20, LIG4, CD3E, HS3ST3B1, FAM209B, EFNA2, KDM4C, CD28, KRT1, BLK, ARRDC5, TRIB2, CDC45, HNRNPD, CD69, KREMEN2, TRAF3IP3, NXT1, PALB2, MYB, CCR4, ARHGEF39, CCL1, TEDC1, SATB1, STAG1, TRRAP, IRS4, RAB37, PDCD1, EZH2, GATAD2A, SH2D1A, MTF2, PAX9, CTSW, NTRK1, P2RY10, TTK, IFTAP, ARHGAP45, PASK, EDARADD, CCND3, INTS1, FANCG, DDX39B, CD247, CHST11, ZFP1, GPR33, SEPTIN1, DSC1, FABP6, XKRX, RAB19, MSI1, UMAD1, KLF13, ARHGEF1, ORAI3, SH3KBP1, ZNF646, CD52, UHRF1, SASH3, TRERF1, UBXN11, RHOH, NUP62, RAG2, SKAP1, ITK, PSMB11, ABTB2, C12orf75, DUSP2, SLC46A2, UHRF2, JADE1, POLN, FCMR, GATA3, NUP205, MED13L, TNFAIP3, PRSS33, CD1E, FAM53B, OR10J5, CCR9, CTCF, CBX2, AKNA, GTF3C1, GINS2, SIT1, CD27, ATF7IP, CDC27, CD5, AOAH, CSRNP1, STK26, FAM110A, IL7R, IL9R, GNA15, LCK, KHDC4, SLC2A9, TAS2R9, CD4, LEF1
Column: 41467_2021_22448_MOESM5_ESM.xlsx-thymus-geneName
Caption: 11 pig tissues from the four pig breeds (Supplementary Table 6 and Supplementary Fig. **3**)  Supplementary Data 3

Paper: PMC8044108
